Paper: PMC8803610
Gene lists read by software from the paper's tables and supplementary files (Rummagene). Names were converted to human gene symbols, whatever the organism studied; row order is not kept.

Column: ijgm-15-927.nxml--Description
Caption: in STAD. Above all, the expression of GSN is associated with immune regulation disorder (**Table 2**)  Correlations Between GSN and Related Genes and Markers of Immune CellsCorCD8+ T cellCD8BT cellCD3ECD2B cellCD79AMonocyteCD115 (CSF1R)TAMCD68IL10M1 MacrophageIRF5COX2(PTGS2)M2 MacrophageVSIG4MS4A4ANeutrophilsCD11b (ITGAM)CCR7Natural killer cellKIR2DL3KIR2DL4KIR3DL1KIR3DL2KIR3DL3KIR2DS4Dendritic cellHLA-DQB1HLA-DRAHLA-DPA1BDCA-1(CD1C)BDCA-4(NRP1)CD11c (ITGAX)Th1STAT4STAT1IFN-γ (IFNG)TNF-α (TNF)Th2STAT6STAT5AIL13TfhIL21Th17IL17ATregCCR8STAT5BTGFβ (TGFB1)T cell exhaustionCTLA4LAG3TIM-3 (HAVCR2)GZMB
Genes (32): CCR7, CCR8, CD2, CD3E, CD68, CD79A, CD8B, CTLA4, GZMB, HLA-DPA1, HLA-DQB1, HLA-DRA, IL10, IL13, IL17A, IL21, IRF5, KIR2DL3, KIR2DL4, KIR2DS4, KIR3DL1, KIR3DL2, KIR3DL3, LAG3, MS4A4A, STAT1, STAT4, STAT5A, STAT5B, STAT6, STIM1, VSIG4
